Paper: PMC11476942
Gene lists read by software from the paper's tables and supplementary files (Rummagene). Names were converted to human gene symbols, whatever the organism studied; row order is not kept.

Column: ijms-25-10478.nxml-Table_1-Superfamily
Genes (5): CYP24A1 CYP46A1 CYP51A1 PPIF TBXAS1
